Gene lists read by software from the paper's tables and supplementary files (Rummagene). Names were converted to human gene symbols, whatever the organism studied; row order is not kept.

Genes (6): CDKN1A H3-3A PARP1 RPLP0 RPS17 SOD1
Column: 10565_2020_Article_9542.nxml--Gene
Caption: of cDNA. Primers were designed and verified using Primer-BLAST (National Institutes of Health) (Table **1**)  Sequences of primers used in RTqPCRCDKN1AHIF-1αSOD1PARP1RPS17RPLP0H3F3A

Paper: PMC8012311
